Paper: PMC9531947
Gene lists read by software from the paper's tables and supplementary files (Rummagene). Names were converted to human gene symbols, whatever the organism studied; row order is not kept.

Column: elife-78430-supp4.xlsx-1_Proteomics_liver-Gene
Caption: CCl4 HSCs as well as total liver that were regulated by AKAP12 HSC-specific phospho-editing (**Supplementary file 4**)  Proteomics analysis of total liver and HSCs from CRISPR PDEL mouse model.Total protein from the liver or HSCs of AKAP12 PDEL CRISPR +GFAP-Cas9 mice was subjected to mass spectrometry-based proteomics analysis as described under methods. Proteomics dataset of whole liver, ER stress/UPR components of the liver and HSCs is shown. The summary tab in the excel explains each dataset
Genes (1738): A1CF, A2M, AACS, AADAT, AAGAB, AAR2, AASDH, AASS, ABCA1, ABCA2, ABCA4, ABCA6, ABCA7, ABCB4, ABCB8, ABCC3, ABCD2, ABCD3, ABCE1, ABCF1, ABCG1, ABHD6, ABL1, ABR, ACAA1, ACACA, ACACB, ACAD8, ACAD9, ACADL, ACADM, ACADS, ACAT1, ACBD5, ACE, ACLY, ACOD1, ACOT1, ACOT2, ACOT4, ACOT7, ACOX1, ACOX2, ACOX3, ACSF2, ACSF3, ACSL1, ACSL3, ACSL4, ACSL5, ACSL6, ACSM1, ACSM3, ACSM5, ACSS2, ACTB, ACTC1, ACTN1, ACTN4, ACY1, ACY3, ACYP2, ADAM7, ADAM9, ADCY3, ADCY9, ADGRV1, ADH1A, ADH4, ADH5, ADH7, ADHFE1, ADK, ADNP2, ADPGK, ADRM1, AFF3, AFMID, AGAP2, AGK, AGO1, AGXT2, AHCTF1, AHCY, AHSA1, AHSG, AIFM1, AIFM2, AIMP1, AIMP2, AJUBA, AKAP1, AKAP9, AKNA, ALCAM, ALDH2, ALDH5A1, ALDOA, ALDOB, ALDOC, ALG5, ALG6, ALG8, ALG9, ALK, ALYREF, AMACR, AMBN, AMBP, AMT, ANKS6, ANXA1, ANXA11, ANXA2, ANXA3, ANXA4, ANXA5, ANXA6, ANXA7, AP1B1, AP1G1, AP1M1, AP1S1, AP2A1, AP2A2, AP2B1, AP2M1, AP3B1, AP3M1, AP3S1, APC2, APEH, APEX1, API5, APMAP, APOA1, APOA2, APOA4, APOA5, APOB, APOC1, APOC3, APOE, APOH, APOO, APOOL, AQP1, ARAP3, ARCN1, ARF3, ARF4, ARF5, ARF6, ARFGEF1, ARHGAP26, ARHGAP45, ARL1, ARL6IP5, ARL8B, ARMC8, ARNT2, ARPC2, ARPC3, ARPC4, ARPC5, ARSB, ARSK, ARX, AS3MT, ASAH1, ASAP2, ASGR1, ASGR2, ASPH, ASPM, ASTN2, ASZ1, ATAD1, ATAD5, ATG3, ATG7, ATG9A, ATL1, ATOX1, ATP4B, ATP5F1E, ATP5ME, ATP5MG, ATP5MK, ATP5PD, ATP5PF, ATP5PO, ATP6AP2, ATP9A, ATXN10, ATXN2, AUP1, AVIL, AXIN1, AZGP1, AZIN1, BAAT, BACE2, BACH1, BAG3, BAG4, BAG6, BAMBI, BASP1, BAX, BBOF1, BCAP31, BCAR3, BDH1, BECN2, BHMT, BHMT2, BICD2, BIN1, BIN2, BLMH, BLOC1S1, BLVRB, BMI1, BMP1, BMP2K, BMP4, BMP7, BMP8B, BOLA1, BPHL, BPNT1, BRAP, BRCA1, BRD2, BRPF3, BRWD1, BSN, BTAF1, BTBD9, BTF3, BUB1, BUB3, BZW1, C10orf71, C18orf54, C1QB, C1QBP, C1orf56, C4BPA, C6orf58, CALM2, CALR, CALU, CAND1, CAND2, CAP1, CAPG, CAPZB, CASC3, CASP2, CASP7, CASP8, CASS4, CAVIN2, CBR1, CBR3, CBR4, CBS, CBX6, CBY2, CCDC88C, CCN6, CCNB3, CCP110, CCS, CCT6A, CD109, CD2AP, CD300LG, CD36, CD4, CD5L, CD81, CDC37, CDC40, CDC42, CDC42BPG, CDC73, CDCA3, CDCA5, CDCP1, CDK18, CDON, CDS2, CDV3, CDX1, CELF1, CELF4, CENPE, CEP44, CEP76, CEP95, CEPT1, CERS2, CERS6, CFAP221, CFAP57, CFB, CHAC2, CHAD, CHAF1B, CHCHD4, CHD1L, CHD2, CHD6, CHDH, CHFR, CHID1, CHP1, CHST7, CIC, CISD1, CISD2, CISD3, CKAP4, CLCC1, CLDN1, CLIC1, CLIC3, CLIC4, CLIC5, CLIC6, CLK2, CLN5, CLNK, CLPP, CLPX, CLU, CLYBL, CMBL, CMC1, CMC2, CMTR2, CMYA5, CNBP, CNDP2, CNGA1, CNN3, CNNM3, CNNM4, CNOT4, CNPY2, COA3, COA6, COASY, COCH, COIL, COMT, COPA, COPB1, COPB2, COPE, COPG1, COPS4, COPS5, COPS7A, COPS8, COPZ1, COQ3, COQ8A, COQ9, COTL1, COX5A, COX5B, COX6C, CPNE6, CPT1A, CPT1C, CPT2, CREB5, CREG1, CREM, CRHBP, CRIP1, CRIP2, CRK, CRTAM, CRYL1, CSAD, CSDE1, CSE1L, CSN2, CSN3, CSRP2, CSTF2, CTH, CTSA, CTSE, CUL1, CUL3, CUL4A, CUL4B, CUL7, CUL9, CWF19L1, CXXC1, CYB5A, CYB5B, CYCS, CYP21A2, CYTH3, DACT2, DAD1, DBNL, DCAF8, DCAKD, DCLK1, DCPS, DCTN1, DCTN2, DCUN1D1, DCUN1D4, DCXR, DDAH1, DDB1, DDC, DDI2, DDOST, DDX1, DDX17, DDX3Y, DDX4, DDX5, DDX6, DECR1, DECR2, DENR, DERA, DERL1, DERL2, DEUP1, DGAT2, DGKB, DHCR7, DHDH, DHFR, DHRS1, DHRS4, DHX29, DHX57, DIP2A, DIS3, DLD, DLG1, DLL1, DMXL2, DNM1L, DNM2, DNMBP, DNMT1, DNPEP, DOCK3, DOCK8, DOP1A, DPH7, DPM1, DPM3, DPP3, DPP4, DPP7, DPYD, DPYS, DRC11, DRP2, DSCAM, DSN1, DTD1, DTX3L, DUS3L, DZIP3, E2F8, EBF2, EBP, ECEL1, ECH1, ECI1, ECI2, ECM1, ECPAS, EDRF1, EEA1, EEF1A1, EEF1B2, EEF1D, EEF1G, EEF2, EEFSEC, EFHD2, EFNA2, EFNA5, EFR3A, EFR3B, EGF, EGFR, EHD1, EHD3, EHMT1, EIF1, EIF2A, EIF3A, EIF3B, EIF3C, EIF3D, EIF3E, EIF3F, EIF3G, EIF3H, EIF3I, EIF3K, EIF3L, EIF3M, ELF2, ELOA, ELOB, ELOC, EMC1, EMC2, EMC4, ENPP1, ENPP3, EPHA2, EPHA7, EPN1, EPPK1, ERAP1, ERBB3, ERC2, ERCC6, ERH, ERI3, ERN1, ERO1B, ERP29, ERP44, ERVMER34-1, ESCO1, ESCO2, ESPN, ESYT2, ETFA, ETFB, ETHE1, ETNK2, EVC, EVI2B, EVL, EWSR1, EXOC4, EXOC8, EXPH5, F11R, F13B, FAAH, FABP1, FABP2, FABP4, FABP5, FADS1, FADS2, FAF2, FAHD1, FAS, FASTKD4, FAT2, FBLN1, FBN2, FBXL4, FBXO24, FBXO6, FDPS, FDX1, FEM1C, FES, FETUB, FGD4, FGF1, FGF23, FGGY, FIS1, FKBP2, FKBP3, FKBP4, FKBP5, FKBP8, FKTN, FLNA, FLNB, FLNC, FMN1, FMNL1, FMNL2, FMO1, FMO2, FMO3, FMO5, FMR1, FN1, FNDC9, FOSB, FOXN1, FOXO6, FOXP3, FOXP4, FREM1, FREM2, FSD1L, FSIP2, FTCD, FUBP1, FUS, FXR1, FXYD1, FYB1, FZD3, G3BP1, G3BP2, G6PC1, G6PD, GAA, GAB1, GAK, GALE, GALK1, GALM, GALP, GALT, GAMT, GANAB, GAS2, GATD3, GBP2, GBP4, GCAT, GCC2, GCDH, GCH1, GCHFR, GCKR, GCN1, GCNT7, GCSH, GDF3, GFM1, GFOD1, GFPT1, GGACT, GHITM, GIGYF2, GIPC1, GLDC, GLI3, GLOD4, GLRA1, GLRX3, GLRX5, GLYAT, GMFB, GMPPA, GMPPB, GNAI2, GNAI3, GNAT3, GNE, GNL3L, GNMT, GNPNAT1, GNPTAB, GNRHR, GOLT1B, GON4L, GOSR2, GPAM, GPD1L, GPD2, GPHN, GPNMB, GPX1, GPX2, GRHL1, GRHPR, GRN, GSDMD, GSTA1, GSTA3, GSTA4, GSTK1, GSTM1, GSTM2, GSTM4, GSTM5, GSTO1, GSTP1, GSTT1, GSTT2, GSTZ1, GSX1, GYS2, H1-0, HACD3, HACL1, HACL2, HADHA, HADHB, HAGH, HAO1, HAUS4, HAX1, HCFC1, HDAC4, HDGF, HDHD2, HDHD3, HDHD5, HEBP1, HECW1, HEG1, HELQ, HEXB, HEY2, HGD, HGF, HIBCH, HID1, HINT1, HINT2, HIP1R, HIRA, HM13, HMCN1, HMCN2, HMGB1, HMGB3, HMGB4, HMGCL, HMGN5, HNMT, HNRNPC, HNRNPD, HNRNPF, HNRNPK, HNRNPL, HNRNPM, HNRNPU, HOGA1, HOMEZ, HOOK3, HPRT1, HPS3, HRG, HSD17B10, HSDL2, HSPA5, HSPA9, HTRA2, HTRA3, HUWE1, HYDIN, HYKK, HYOU1, IAH1, IDE, IDH3A, IDI1, IFI30, IFRD1, IFT57, IGBP1, IGF1R, IGF2R, IGSF1, IL9, ILK, IMMT, IMPA1, IMPG1, IMPG2, INF2, INMT, INSL3, INSM1, INTS11, INTS8, INTS9, IPO5, IPO7, IPO9, IQUB, IRAG1, IRAG2, IRAK1, IRAK4, IREB2, IRF3, IRF9, IRGM, ISOC1, ITIH4, ITPA, IVD, JADE2, JAG1, KALRN, KANK2, KCNB1, KCNC2, KCNK2, KDM3A, KDM5B, KDM5D, KDM6A, KDM7A, KHK, KHSRP, KIAA1217, KIF11, KIF19, KIF1A, KIF1B, KIF1C, KIF3B, KIF3C, KIF5B, KIF5C, KLC4, KLF4, KLRD1, KMO, KMT2C, KMT2D, KNG1, KNL1, KPNB1, KRT35, KRT8, KRT81, KRT82, KRT84, KRT85, KRTAP1-1, KSR2, KTN1, KYAT3, KYNU, LACTB, LAMA2, LAMB1, LAMB3, LAMC1, LAMC2, LAMP1, LAMP2, LARP1, LASP1, LCORL, LDHA, LDHD, LEMD3, LETM1, LGMN, LGR6, LHPP, LIMA1, LIMK2, LIN7A, LMAN1, LMAN2, LMF1, LMLN, LMNA, LONP2, LPIN3, LPP, LRGUK, LRIT3, LRP1, LRP1B, LRP2, LRP4, LRP5, LRRC7, LRRC9, LRRK2, LRRN3, LRRN4, LSG1, LSM1, LSM2, LSM4, LSR, LTBP1, LTBP3, LY75, LY9, LYAR, LYRM7, LYST, MACF1, MAGT1, MANBA, MANF, MAP1A, MAP1B, MAP1S, MAP2, MAP4, MAPK8IP3, MAPKAP1, MATN4, MAVS, MBL2, MBTD1, MCAT, MCCC1, MCCC2, MCF2L, MCFD2, MCTP2, MCTS1, MCTS2, MDGA1, MDGA2, MDH1B, MECR, MED20, MEGF8, MEIS3, MESD, MGAT1, MGLL, MGST1, MGST2, MIA2, MIA3, MICOS13, MICU1, MICU3, MID2, MIEF2, MIEN1, MIER1, MIF, MISP, MLEC, MLX, MMAB, MMP19, MNT, MOB1B, MOCOS, MOCS1, MOCS3, MOGS, MOV10, MOXD1, MPC1, MPC2, MPEG1, MPHOSPH10, MPI, MPL, MRC1, MREG, MRI1, MRS2, MSH3, MSH6, MSRA, MT-CO1, MT-CO2, MT-CO3, MT-CYB, MTAP, MTCH2, MTDH, MTFP1, MTMR3, MTMR7, MTPAP, MTPN, MTUS1, MTUS2, MTX1, MTX2, MUC19, MUC4, MVP, MYH10, MYH3, MYH7B, MYH8, MYH9, MYL6, MYLK, MYLK3, MYO10, MYO15A, MYO1A, MYO1F, MYO3A, MYO5A, MYO6, MYO9B, MYOCD, MYOZ1, MYT1L, N4BP1, NAA10, NAA15, NAA25, NAA30, NAB2, NAGK, NAGS, NAMPT, NAPSA, NCEH1, NCF1, NCF2, NCKAP1, NCLN, NCOA5, NCOR1, NCOR2, NDC80, NDRG2, NDST4, NDUFAF1, NEDD4, NEDD8, NEK1, NEK7, NETO2, NFIC, NFKB1, NFS1, NFU1, NGEF, NGRN, NIBAN1, NIN, NINL, NIPBL, NIT1, NIT2, NLRC5, NMB, NMD3, NME1, NME2, NME7, NMT1, NOL8, NOMO1, NONO, NOP56, NPC2, NPHP3, NPLOC4, NPM1, NPR1, NQO1, NQO2, NR6A1, NRIP3, NSDHL, NSF, NT5C, NTNG2, NTPCR, NUB1, NUCB1, NUCKS1, NUDC, NUDT21, NUDT7, NUMA1, NUP37, NUTF2, NXPE2, OAT, OBSCN, ODF2L, OFD1, OGFR, OLA1, OLIG3, OPA1, OPA3, OPLAH, OPRK1, OR2F1, ORC6, ORM1, OSBP, OSBP2, OSTC, OSTF1, OTC, OTOF, OTUB1, OVCH2, OXR1, OXSM, P3H2, P4HB, PA2G4, PABPC1, PABPN1, PADI2, PAFAH1B1, PAIP1, PAK6, PALLD, PARK7, PARL, PARP4, PARVA, PATJ, PCBP1, PCBP2, PCCA, PCCB, PCLO, PCNP, PCNT, PCSK5, PCSK9, PDCD4, PDCD6, PDE2A, PDE3B, PDIA3, PDIA4, PDIA5, PDIA6, PDK4, PDXK, PEA15, PEBP1, PECR, PELI1, PEPD, PER2, PEX12, PEX14, PEX19, PEX5, PEX6, PGAM1, PGK1, PGM1, PGM2, PGM3, PGP, PGPEP1, PHB1, PHB2, PHF12, PHPT1, PHTF2, PHYH, PIGR, PILRB, PIMREG, PKD1, PKD2, PKN1, PLCB1, PLCG1, PLCH1, PLD3, PLIN2, PLIN3, PLOD3, PLPBP, PMEL, PMM2, PMPCB, PNMA5, PNPO, PNPT1, PODN, POFUT3, POLI, PON1, PON3, PPAT, PPCS, PPIA, PPIB, PPID, PPIF, PPIL4, PPM1A, PPM1J, PPM1M, PPP1CA, PPP1CB, PPP1R13B, PPP2R1A, PPP4C, PPP4R4, PPP5C, PPT1, PRDX1, PRDX2, PRDX3, PRDX4, PRDX5, PRDX6, PREB, PREP, PREX1, PRG4, PRM3, PRMT1, PRND, PRPF18, PRPF31, PRPS1, PRPS2, PRR33, PRRC1, PSMD1, PSMD2, PSMD3, PSMD4, PSMD5, PSMD6, PSMD7, PSMD8, PSMD9, PSME1, PSME2, PSME3, PSMG1, PSMG2, PTBP1, PTBP3, PTCD3, PTER, PTGR1, PTGR2, PTGR3, PTH2, PTMA, PTMS, PTPA, PTPRF, PTPRJ, PTPRQ, PTPRS, PTPRT, PURA, PURB, PXMP2, PYGL, PYM1, QDPR, RAB10, RAB14, RAB18, RAB1A, RAB1B, RAB21, RAB24, RAB2A, RAB32, RAB3D, RAB44, RAB5A, RAB5B, RAB5C, RAB6A, RAB7A, RAB8A, RAB8B, RAB9A, RABL3, RAC3, RAD18, RAD54L2, RAI14, RAI2, RAN, RAP1A, RAP1B, RBBP4, RBBP7, RBBP9, RBM15, RBM20, RBM39, RBM45, RBM47, RBP2, RBPMS, RC3H2, RCN2, RCOR1, RDH11, RDH16, REEP6, RENBP, REPS1, REPS2, RET, RFWD3, RGN, RGS10, RGS11, RHOA, RHOG, RHPN2, RIDA, RIGI, RIN1, RIN3, RIOK2, RIT2, RMDN3, RP1, RPE, RPGR, RPL14, RPN1, RPN2, RPP25, RPP40, RPTN, RPTOR, RRAGC, RRAS, RRAS2, RRBP1, RRP36, RSU1, RTCB, RTL5, RTN4, RUFY1, RUFY3, RUNDC1, RUNX2, RWDD1, RYR2, RYR3, S100A6, S100G, SACM1L, SACS, SAMD3, SAMD5, SAMM50, SAR1A, SAR1B, SARDH, SAT2, SATB2, SBDS, SBNO1, SCAP, SCFD1, SCLT1, SCLY, SCN2A, SCN3A, SCO2, SCP2, SCPEP1, SCRIB, SCRN2, SCRN3, SDHA, SDHB, SDK2, SEC13, SEC62, SEC63, SECISBP2, SELENOO, SELENOT, SENP1, SENP6, SENP7, SEPHS2, SERPINF2, SET, SETD5, SETX, SF3B1, SF3B4, SF3B5, SFPQ, SFTPD, SFXN1, SFXN2, SFXN5, SGIP1, SGK2, SGMS1, SGPL1, SGPP2, SGTA, SH2B1, SHPK, SIAE, SIN3B, SIX2, SKOR1, SKP1, SLC10A1, SLC17A2, SLC25A10, SLC25A15, SLC25A19, SLC25A6, SLC30A10, SLC30A9, SLC33A1, SLC44A4, SLC71A1, SLIT2, SLK, SLMAP, SMAD5, SMC1B, SMG1, SMG5, SMG7, SMO, SND1, SNIP1, SNRPA, SNRPD2, SNRPD3, SNTA1, SNTB1, SNTG1, SNX1, SNX16, SNX2, SNX29, SNX3, SNX5, SNX9, SOAT2, SOCS5, SORBS3, SOX5, SP5, SPAG1, SPAG9, SPART, SPCS2, SPCS3, SPEG, SPEM1, SPEN, SPG21, SPHK2, SPON1, SPTA1, SPTBN1, SRA1, SRP14, SRP54, SRP68, SRPRA, SRPRB, SRPX2, SRR, SRRM2, SRRT, SRSF1, SRSF2, SRSF3, SRSF4, SRSF5, SRSF6, SRSF7, SRXN1, SSBP1, ST7, STAB1, STAT1, STAT2, STAT3, STAU1, STAU2, STBD1, STIP1, STK16, STK33, STK4, STRAP, STS, STT3A, STT3B, STX7, SUGT1, SULT1A1, SULT1B1, SULT4A1, SUN5, SUOX, SUPT5H, SURF4, SVIL, SYK, SYMPK, SYNC, SYNE1, SYNE2, SYPL1, TAB2, TACC3, TACO1, TANK, TAOK3, TAP2, TAPBP, TARM1, TBC1D32, TBCA, TBCB, TBCEL, TBL2, TBX18, TBX3, TBX5, TC2N, TCEA1, TCEA3, TECR, TEKT2, TESMIN, TET2, TEX14, TEX15, TFAM, TFAP2E, TFR2, TGM1, TGM2, THADA, THOC6, THRB, THRSP, TIAL1, TIMM10, TIMM13, TIMM23, TIMM44, TIMM50, TIMM9, TJP3, TKT, TKTL2, TLL1, TLN1, TLR8, TMC5, TMC7, TMC8, TMCO1, TMCO6, TMED2, TMED3, TMED4, TMED5, TMED9, TMEM67, TMOD2, TMTC4, TMX1, TMX2, TNIP2, TNPO1, TNPO3, TOM1, TOMM22, TOMM34, TOMM40, TOP2A, TP53BP2, TP73, TPBGL, TPD52L2, TPM3, TPM4, TPMT, TPP1, TPP2, TPR, TPT1, TRABD, TRAM1, TRAP1, TRAPPC14, TRHDE, TRIM28, TRIP12, TRMT11, TRNP1, TRPC1, TRPC5, TRPM1, TRPM2, TRRAP, TSC2, TSN, TTC3, TTC36, TTC38, TTF2, TTLL2, TTPA, TUBGCP6, TUFM, TULP4, TUT4, TWF1, TWF2, TXLNA, TXNL1, TXNRD1, TXNRD2, TYRO3, TYRP1, U2AF2, U2SURP, UBA1, UBA5, UBAC1, UBAP2, UBE2I, UBE2K, UBE2M, UBE2N, UBE4B, UBFD1, UBN2, UBR1, UBR4, UBXN1, UBXN4, UCHL3, UCHL5, UCN, UFD1, UFL1, UFM1, UGDH, UHRF2, UMPS, UNK, UNKL, UPB1, UPF1, UQCR10, UQCR11, UQCRB, UQCRC1, UQCRC2, UQCRH, UQCRQ, URAD, URGCP, USE1, USO1, USP9X, VAC14, VAMP8, VAPA, VAPB, VASH2, VASN, VASP, VAT1, VDAC1, VDAC2, VDAC3, VGLL3, VIPR1, VMP1, VPS11, VPS25, VPS29, VPS35, VPS53, VPS54, VSX2, VWA8, VWF, WASF2, WDR1, WDR45B, WDR5, WDR59, WDR62, WDR76, WDR91, WNT2B, WNT5B, WRN, XDH, XIRP2, XKR5, XPO5, XPO7, XRCC5, XRN1, XYLB, YIPF5, ZAN, ZC3H4, ZDBF2, ZFHX3, ZFHX4, ZFP3, ZGLP1, ZGRF1, ZMYM3, ZNF76, ZNFX1, ZYX
